Paper: PMC12454099
Source: Rummagene, which extracts columns of genes from supplementary tables. Genes are given as human symbols even where the study used another organism, and not in the table's order.

Column: DataSheet1.xlsx-Sheet1-gene_name
Genes (736): A2ML1 ABCC12 ACOT12 ACSBG1 ACTBL2 ACTL6B ACVR1C ADAD1 ADAM2 ADAMTS19 ADGRF1 ADH1C ADH4 ADH7 ADRB1 AGBL1 AGR3 AHSG AHSP ALB ALKAL1 ALPI AMELX AMER2 AMER3 AMTN ANGPTL1 ANKRD18B ANKRD30A ANKRD30B ANKRD30BL ANKRD33 ANKRD62 ANO5 ANTXRL APOA2 APOA4 AQP5 AQP6 ARL14EPL ARSI ART5 ARX ASB11 ASB5 ASCL1 ASCL4 ASIC1 ASPNAT ASZ1 ATP10B ATP13A5 ATP1A3 ATP6V0A4 ATP6V0D2 ATP6V1B1 ATP6V1C2 ATP6V1G3 AVPR1A B4GALNT2 B4GALNT3 BAALC BCO2 BDKRB1 BFSP2 BIK BMPR1B BNIP5 BOLL BPIFB1 BPIFB4 BSND C10orf120 C10orf53 C10orf71 C11orf87 C14orf39 C16orf89 C2orf78 C4BPB C4orf51 C7orf33 C7orf57 CA10 CABP5 CACNB4 CACNG5 CALCA CALCB CALML5 CAMK2B CAPS CAPZA3 CARD18 CASP14 CATSPER4 CATSPERD CCBE1 CCDC190 CCDC196 CCDC33 CCDC78 CCDC83 CCKAR CCL25 CD164L2 CD79A CD8B2 CDC50B CDH12 CDH18 CDH7 CDX2 CEACAM7 CEL CELA1 CELA3B CEND1 CFTR CGA CHRM2 CHRNA2 CHRNA4 CHRNB3 CIBAR2 CKM CKMT1A CKMT1B CKMT2 CLCA1 CLCNKA CLCNKB CLDN8 CLEC2L CLEC3A CLGN CLNK CLPS CNGB1 CNKSR2 CNTN3 CNTNAP4 COCH COL28A1 COL2A1 COX6B2 COX7A1 CPEB1 CR1L CRABP1 CREB3L1 CRH CRX CRYGA CSAG3 CST5 CSTL1 CT45A10 CTNNA2 CTXN3 CWH43 CXCL5 CYLC2 CYP11A1 CYP1A2 CYP2A13 CYP2F1 DAOA DAPL1 DAZL DCAF8L2 DCD DEFB1 DEFB118 DEFB132 DHRS2 DIRAS1 DLL3 DMRT1 DMRT2 DNASE1 DNTT DOCK3 DPEP2NB DPP10 DPP6 DSG3 DSG4 DUSP15 DUSP26 DYDC1 EDARADD EFCAB9 EIF4E1B EN2 ENO3 ENTREP1 EPB41L4B EPHA5 EPN3 ERP27 ERVV-2 ESRP1 FA2H FAM169A FAM184B FAM24B FAXC FBN3 FBXO2 FBXO40 FCRL5 FGF19 FGF23 FGF9 FHDC1 FLRT1 FMR1NB FOXA1 FOXB2 FOXI1 FOXI2 FRMD7 FRRS1L FSD1 FST FXYD4 FYB2 GABRA6 GABRR3 GADD45G GALNT17 GALNTL5 GALNTL6 GALP GATA4 GCGR GCKR GDNF GFY GGT6 GIP GJA10 GJD2 GLDN GLYATL3 GOLGA8G GPC3 GPR139 GPR143 GPR15LG GPR32 GPRC6A GRHL2 GRIA1 GRID2 GSDMC GUCA1C H2BC10 HAGHL HAO1 HAP1 HBA1 HBM HBQ1 HCAR1 HCN2 HEPACAM2 HHATL HMGA2 HMX2 HOXB1 HRK HS6ST3 HSPB3 HTR3B HTR3C HTR3E HYAL4 ICAM5 IFNE IGF2 IGFN1 IGLL5 IL12B IL20 IL20RA INPP5J INSRR INSYN1 IQCJ IRS4 ISL1 ISL2 IZUMO3 JSRP1 KBTBD12 KCNG3 KCNH5 KCNJ11 KCNQ2 KCNU1 KLHL3 KLHL34 KLK1 KLK11 KLK12 KLK15 KLK2 KLK3 KLK4 KLK5 KLK8 KNG1 KRABD1 KRT13 KRT14 KRT16 KRT20 KRT34 KRT4 KRT6B KRT6C KRT7 KRT75 KRTAP10-11 KRTAP5-1 KRTAP5-3 KRTAP5-4 KRTAP5-8 LBX1 LCN2 LEUTX LGI3 LHX9 LIN28B LIPM LMX1B LOC102724197 LPO LRFN2 LRIT2 LRRC14B LRRC52 LRRC74B LRRC9 LRRN1 LRRTM1 LSAMP LY6L LYPD4 LYPD6 LYPD6B MAFA MAGEA3 MAGEA6 MAGEB1 MAGEB2 MAGEC1 MAGEC2 MAL MARCHF10 MARCHF11 MAST1 MBD3L1 MCHR2 METTL21C MIXL1 MKX MMP13 MMP26 MOG MS4A12 MS4A13 MS4A18 MSMB MT-CO2 MT-CO3 MT-CYB MT-ND1 MT-ND3 MUC19 MUC21 MUC6 MUCL1 MYH6 MYH7 MYMX MYO16 MYT1L MYZAP NAA11 NANOS2 NDNF NDST4 NEURL1 NEUROD1 NEUROD4 NKX1-2 NKX2-2 NKX2-5 NKX6-1 NLRP13 NLRP5 NLRP8 NMRK2 NOBOX NOTUM NOX3 NPFFR2 NPIPA3 NPSR1 NPTX1 NPW NR0B2 NRG4 NRXN3 NT5DC4 NTMT2 NTN1 NTSR2 NUPR2 NXPH2 OBP2A ODAD2 ODAD3 ODAM OLFM3 OLIG1 OPALIN OPRK1 OPRM1 OPTC OR10G3 OR11G2 OR1A1 OR1B1 OR1E1 OR1L8 OR1N1 OR2AT4 OR2H1 OR2M3 OR2M4 OR2T6 OR2Z1 OR4D9 OR4K2 OR4Q3 OR51A7 OR51D1 OR51L1 OR51M1 OR52A1 OR52E8 OR56A1 OR56A3 OR5A2 OR5AN1 OR5AU1 OR5C1 OR6C75 OR6S1 OR6Y1 OR7A17 OR8D1 OR8D4 ORM1 ORM2 OXGR1 PACRG PAGE1 PAGE2 PAK5 PANX3 PASD1 PAX1 PAX6 PCARE PCP4 PDX1 PGLYRP2 PGPEP1L PHOX2B PI3 PIK3C2G PIP PITX3 PLA2G3 PLA2G4F PLAAT5 PLAG1 PLEKHD1 PLIN5 PLK5 PMAIP1 PMIS2 PNLIPRP3 PNMA6F PNPLA5 POPDC3 POTEC POU2AF1 POU2AF2 PPIAL4H PPP1R1B PPP4R3C PPP4R4 PRKCG PRMT8 PROP1 PROZ PRR23A PRR23C PRR27 PRR30 PRR35 PRSS22 PRSS3 PRSS38 PRSS41 PRSS58 PSAPL1 PSCA PSG2 PSG4 PSG5 PSG6 PSG8 PSG9 PSKH2 PVALB PYY R3HDML RAB25 RAB3B RAD51AP2 RANBP3L RBBP8NL RDH8 RETNLB RGS8 RHAG RHBG RHCG RHOXF2 RLN3 ROS1 RSPH6A RTBDN RTL1 S100A7 SACK1A SACK1B SAGE1 SALL3 SALL4 SAMD7 SBSN SCG3 SCGB2A2 SCN1A SCNN1A SCYGR4 SELENOV SEMA3E SEMG2 SERPINB13 SERPINB4 SERPINB5 SERPIND1 SERTM2 SEZ6L SFRP5 SFTPA1 SFTPB SGCZ SHISA8 SHOC1 SI SIX4 SLC14A2 SLC16A11 SLC16A7 SLC17A6 SLC24A2 SLC26A5 SLC26A7 SLC2A12 SLC30A8 SLC38A8 SLC4A1 SLC4A11 SLC4A5 SLC4A9 SLC6A15 SLC6A2 SLC7A14 SLC9A2 SLC9A4 SLCO1B3 SLCO6A1 SLITRK1 SLN SMIM22 SMIM28 SMIM5 SMOC1 SMPX SNAP91 SNCB SNTG1 SOHLH1 SOHLH2 SOX8 SP8 SPACA1 SPAG11A SPAM1 SPANXB1 SPATA3 SPDEF SPINK1 SPINK4 SPINK7 SPMAP1 SPMAP2L SPMIP6 SPMIP8 SPRR1A SPRR2E SPRR3 SPSB4 SPTBN2 SRARP SST SSX1 SSX3 SSX5 SSX7 ST6GALNAC5 ST8SIA5 STAC2 STAP1 STXBP5L STXBP6 SUN3 SVOPL SYCP1 SYNE4 SYNGR3 SYT10 SYT14 TAAR5 TACR3 TAF7L TAGLN3 TBATA TBR1 TBXT TCERG1L TEKTL1 TEX101 TFCP2L1 TFF1 TGM1 TGM4 TGM6 THRSP TIPE3 TJP3 TLX2 TMC5 TMEFF2 TMEM190 TMEM213 TMEM215 TMEM235 TMEM255A TMEM271 TMEM35A TMEM38A TMEM61 TMEM74 TMPRSS11A TMPRSS11B TMPRSS11E TMPRSS2 TMPRSS7 TNFRSF13B TNFRSF13C TNFRSF17 TNNC2 TNNI3 TNNT1 TNR TNS4 TPH2 TRIM50 TRIM63 TSPAN5 TTC6 TTR TUBA3D TUNAR UBE2U UCMA UGT1A6 UGT2A1 UGT2B28 UMOD UMODL1 UNC13C UPK1A VAT1L VAX1 VCX3A VCX3B VRTN VSIG2 VSNL1 VSTM2A VTN VWA5B1 WFDC5 WFIKKN2 WNT2 XAGE2 ZFP57 ZIC3 ZIM3 ZNF536 ZNF716 ZNF735 ZP2 ZPBP2

Column: DataSheet2.xlsx-Sheet1-gene_name
Genes (2006): A4GALT AACS AAMP AAR2 AARS1 AARS2 AATF ABCA2 ABCA3 ABCD1 ABCF1 ABCF3 ABHD15 ABL1 ABLIM1 ABT1 ACAD11 ACAD9 ACLY ACO1 ACO2 ACOX1 ACP2 ACTG1 ACTL6A ACTN4 ACTR1B ACTR2 ACTR3 ACVR1 ACVR1B ADAM9 ADAR ADCK2 ADCY3 ADCY5 ADCY9 ADD1 ADD3 ADGRG1 ADGRL2 ADH5 ADIPOR1 ADPRH ADPRS AFF1 AGAP1 AGBL5 AGO1 AGPAT1 AGPAT3 AGRN AHCYL1 AHDC1 AIDA AK2 AK4 AKR7A2 AKT1 AKT1S1 AKT2 ALAD ALDH18A1 ALDH7A1 ALDH9A1 ALG1 ALG12 ALKBH3 ALKBH5 AMBRA1 AMMECR1L AMOTL2 AMPD2 AMZ2 ANKRD11 ANKRD27 ANKRD40 ANO6 ANP32A ANXA11 ANXA4 ANXA5 AP1B1 AP1G1 AP1M1 AP2A1 AP2A2 AP2B1 AP2M1 AP3B1 AP3D1 AP3M1 AP3S2 AP5S1 APBB1 APEX2 APH1A APLN APLP2 APP AQP3 ARAF ARCN1 ARF1 ARF3 ARFGAP2 ARFGAP3 ARFIP2 ARHGAP1 ARHGAP31 ARHGAP35 ARHGDIA ARHGEF12 ARHGEF18 ARHGEF37 ARL13B ARL8A ARLN ARMC6 ARMC7 ARMC8 ARMCX6 ARMH3 ARPC2 ARSB ARSD ASB13 ASB8 ASCC1 ASCC2 ASH1L ASH2L ASL ASMTL ASPH ASTE1 ATF6 ATF6B ATF7 ATG13 ATG2A ATG3 ATG9A ATOSB ATP11A ATP11B ATP13A2 ATP13A3 ATP2A2 ATP2B4 ATP2C1 ATP6V0A1 ATP6V1A ATP6V1B2 ATP6V1C1 ATP9B ATPAF1 ATXN10 ATXN1L ATXN7L3 ATXN7L3B B3GNT9 B4GALT1 B4GALT3 B4GALT4 B4GALT5 B9D2 BABAM2 BAG3 BAG6 BAHD1 BAZ2A BBX BCAP31 BCAR1 BCAS3 BCKDK BCL2L13 BCL7B BCL9L BCORL1 BCR BECN1 BET1L BEX3 BFAR BICD2 BLMH BLOC1S3 BLTP2 BMS1 BNIP3 BNIP3L BPNT1 BPNT2 BRD2 BRD3OS BRPF3 BSDC1 BTBD2 BTBD9 BTD BZW1 C11orf68 C12orf43 C1GALT1C1 C4A C4B C5orf15 C6orf47 C6orf89 C8orf33 CA12 CABIN1 CACFD1 CALCOCO1 CALCOCO2 CALM3 CALR CAMKK2 CAMSAP1 CAMTA2 CANT1 CANX CAP1 CAPN1 CAPN5 CAPRIN1 CAPZB CARD10 CARHSP1 CARM1 CASC3 CASKIN2 CASP9 CBX1 CBX5 CBX6 CBX7 CCAR2 CCDC149 CCDC22 CCDC47 CCDC50 CCDC86 CCDC97 CCND1 CCNY CCT2 CCT3 CCT7 CD151 CD24 CD276 CD2BP2 CD34 CD47 CD99L2 CDC123 CDC23 CDC42BPA CDC42BPB CDC42EP4 CDH2 CDIP1 CDIPT CDK16 CDK4 CDK5RAP2 CDKAL1 CDV3 CELSR1 CELSR2 CEMIP2 CENPB CENPO CEP104 CEP112 CEP63 CEP89 CERS2 CES2 CFAP126 CFAP20 CHAMP1 CHD8 CHDH CHERP CHID1 CHMP1A CHMP3 CHMP4B CHMP6 CHMP7 CHPF2 CHRAC1 CHST14 CIAO1 CIAPIN1 CIC CIZ1 CLASP1 CLCC1 CLCN3 CLCN4 CLIC1 CLIC4 CLN6 CLP1 CLPP CLPTM1 CLPTM1L CLSTN1 CLSTN3 CLTC CLUH CMAS CMIP CMSS1 CMTR1 CNBP CNDP2 CNIH4 CNNM3 CNNM4 CNOT11 CNOT12 CNOT6 CNOT8 CNP CNPPD1 COASY COG1 COG4 COG7 COIL COL18A1 COLGALT1 COMMD2 COMMD9 COPA COPB2 COPG1 COPS7A COPS8 COPZ1 COQ5 COQ8B COX15 CP CPNE3 CPQ CPT2 CREB3 CREB3L2 CREBBP CRKL CRTC3 CSDE1 CSE1L CSNK1A1 CSNK1G1 CSNK1G2 CSTF1 CSTF2 CSTF2T CSTPP1 CTBP2 CTCF CTDSP1 CTDSP2 CTNNA1 CTNNBIP1 CTNNBL1 CTR9 CTSO CTTN CTTNBP2NL CUEDC2 CUL3 CUL7 CUX1 CXorf38 CYB561 CYB561A3 CYB561D1 CYB5B CYB5D2 CYB5R1 CYB5R3 CYFIP1 CYREN DAB2 DAB2IP DAG1 DARS1 DAZAP2 DBNL DBR1 DCAF12 DCAF6 DCAF7 DCHS1 DCLRE1B DCTD DCTN1 DCTN3 DCTN5 DCTPP1 DDAH1 DDB1 DDI2 DDOST DDX1 DDX23 DDX3X DDX41 DDX42 DDX46 DDX49 DDX54 DDX6 DEGS1 DELE1 DENND1A DENND4A DENND4C DENND5A DERL2 DGCR2 DHDDS DHFR DHFR2 DHODH DHRS13 DHRSX DHX36 DHX37 DHX38 DHX40 DHX8 DHX9 DIAPH1 DIDO1 DIP2B DIPK2A DLG1 DLGAP4 DMAC2 DNAJA3 DNAJB11 DNAJB12 DNAJB2 DNAJC11 DNAJC13 DNAJC14 DNAJC16 DNAJC3 DNAJC5 DNAL4 DNASE1L1 DNM2 DNPEP DNTTIP2 DOCK1 DOK4 DPF2 DPH2 DPP3 DPYSL2 DRAM1 DRG2 DTX3L DUSP3 DVL3 DYNC1H1 DYNC1I2 DYRK1B DYSF EARS2 EBAG9 EBNA1BP2 ECD ECE1 EDC3 EDEM2 EEF2 EEF2K EEFSEC EFCAB14 EFL1 EFTUD2 EGLN1 EGLN3 EHD1 EHD2 EHD4 EHHADH EI24 EIF1AX EIF2A EIF2AK2 EIF2B1 EIF2B5 EIF3B EIF3H EIF4E2 EIF4G1 EIF4G2 EIF4H EIPR1 ELAC2 ELAVL1 ELF4 ELK1 ELOA ELOVL1 EMC1 EMC10 EMC2 EMC4 ENO1 ENPEP ENSA ENY2 EP300 EPAS1 EPB41L1 EPB41L4A EPN1 EPN2 EPRS1 ERAL1 ERC1 ERGIC1 ERGIC3 ERI3 ERLEC1 ERLIN1 ERLIN2 ERMAP ERP44 ESYT1 ESYT2 EVC EXOC4 EXOC7 EXT1 EXT2 EXTL3 F11R FAF2 FAM107B FAM120A FAM149A FAM161B FAM168A FAM168B FAM174A FAM20B FAM219A FAM219B FAM222B FAM234A FAM32A FAM53C FARP1 FARSA FAT1 FBH1 FBRS FBXL14 FBXL16 FBXL19 FBXL5 FBXO42 FBXO45 FBXW11 FBXW4 FBXW8 FBXW9 FCF1 FCGRT FEN1 FGFRL1 FIBP FIZ1 FKBP15 FKBP9 FLII FLNA FLOT2 FN3KRP FNDC3B FOXJ3 FOXO4 FRMD8 FRYL FTO FTSJ3 FUBP3 FUNDC1 FURIN FXR1 FXR2 FYTTD1 FZD5 FZR1 G3BP1 GAA GALK2 GALNS GALNT11 GALNT14 GALNT18 GALNT2 GANAB GAPDH GART GATAD2A GBA1 GBE1 GBF1 GCC1 GCN1 GEMIN4 GET3 GFOD2 GGCX GGNBP2 GHDC GID8 GIGYF2 GIT1 GIT2 GLB1L2 GLE1 GLG1 GLIS3 GLMP GLOD4 GLUD1 GLUD2 GLYR1 GMCL1 GMEB2 GMPS GNA12 GNAI2 GNAI3 GNAQ GNB1 GNB2 GNE GNL1 GNPTAB GOLGA2 GOLGA7 GOLGB1 GOLPH3L GORASP2 GOSR1 GOSR2 GPAA1 GPAT4 GPATCH3 GPBP1L1 GPI GPKOW GPN1 GPN2 GPR107 GPR108 GPR146 GPRC5C GRB2 GRINA GRPEL1 GRWD1 GSK3B GTF2E1 GTF2F1 GTF3C1 GTF3C2 GTF3C4 GTPBP1 GUCD1 GYS1 H3-3B H6PD HACD2 HADHA HADHB HAT1 HCFC1 HDAC3 HDGF HDHD5 HDLBP HEATR5B HEATR6 HECTD3 HELZ2 HERC2 HFE HGD HGSNAT HIF1AN HIP1 HIPK2 HIRIP3 HK1 HK2 HMCES HMG20A HMGCL HNF1A HNF1B HNRNPA0 HNRNPAB HNRNPF HNRNPK HNRNPM HNRNPR HNRNPU HNRNPUL1 HPN HPS3 HPS6 HS1BP3 HS2ST1 HS6ST1 HSP90AB1 HSP90B1 HSPA1L HSPA5 HSPB8 HSPG2 HTT HUNK HUWE1 HYOU1 IARS2 IBA57 ICAM1 ICMT IFNAR1 IFT122 IFT54 IFT56 IFT57 IFT70A IGF2R IGSF3 IGSF8 IK IKBKG IL17RA IL6R ILDR2 ILF2 ILRUN IMMT IMP4 INCENP INIP INO80 INPP5K INSIG2 INTS1 INTS14 INTS5 INTS9 IP6K1 IPMK IPO13 IPO9 IQCK IQGAP1 IQSEC2 IRAK1 ISCA1 ISG20L2 IST1 ITGAV ITGB5 JAK1 JMJD8 JOSD1 JPT2 KAT5 KATNB1 KBTBD4 KCTD10 KCTD11 KCTD18 KCTD2 KCTD20 KCTD21 KCTD3 KCTD5 KCTD9 KDELR1 KDM2A KDM3B KDM4A KDM4B KDM4C KDM4D KDM5B KDM5C KDM6A KEAP1 KHDRBS1 KHK KHSRP KIAA0319L KIAA1191 KIAA1217 KIAA1671 KIAA1958 KIAA2013 KIF1B KIF1C KIF3B KIFAP3 KIFBP KLC4 KLF11 KLHDC10 KLHDC7A KLHL12 KLHL20 KPNA1 KPNA6 KPNB1 KSR1 KXD1 L3MBTL2 LAMC1 LAMP1 LAMTOR1 LANCL1 LANCL2 LAPTM4A LARP1 LASP1 LCMT2 LDHA LEO1 LEPROT LIG3 LLGL1 LMAN2 LMAN2L LMLN LMNB2 LONP1 LPCAT1 LPCAT3 LPGAT1 LPP LRATD2 LRP1 LRP10 LRP5 LRPAP1 LRRC14 LRRC42 LRRC47 LRRC58 LRRC59 LRRC8A LRRFIP1 LSG1 LSM14B LTAP1 LUZP1 LXN LYPLA2 LZIC MACO1 MAD2L1BP MADD MAF1 MAGED1 MAGED2 MAGEF1 MAGT1 MAIP1 MAML1 MAML2 MAN1B1 MAN2B2 MANBAL MAOB MAP1S MAP2K1 MAP2K7 MAP3K11 MAP3K13 MAP4 MAPK1 MAPK13 MAPK14 MAPK3 MAPK7 MAPK8IP1 MAPK9 MAPKAPK2 MAPRE1 MARCHF8 MARF1 MARK2 MARK4 MAU2 MBD4 MBD5 MBOAT7 MBTPS1 MCAT MCCC1 MCFD2 MCM2 MCM3 MCM4 MCM5 MCRS1 MEA1 MEAK7 MECR MED12 MED16 MED22 MED24 MED29 MED8 MEF2D MEGF8 MEN1 MEPCE MESD MET METTL13 METTL9 MFAP1 MFN2 MGAT1 MGAT4B MGLL MGRN1 MIA3 MICAL3 MICALL1 MICU1 MIEF1 MIEF2 MIGA1 MINPP1 MIS18A MKRN1 MLEC MLF2 MLLT1 MLST8 MLX MLYCD MMAA MMRN2 MOB3A MOCS3 MOGS MON1B MORC2 MPI MPZL1 MRFAP1 MRPL13 MRPL3 MRPL30 MRPL37 MRPL4 MRPL44 MRPS11 MRPS16 MRPS18A MRPS22 MRPS7 MRTO4 MSH6 MSL2 MSN MT-CO2 MTA3 MTCH1 MTCL2 MTDH MTF1 MTMR2 MTX1 MUL1 MVP MXI1 MYH9 MYO18A MYO1C MYO1E N4BP1 NAA50 NAA60 NACC1 NACC2 NADK NAGA NAIF1 NAP1L4 NAPA NAT10 NATD1 NBAS NBR1 NCAPD2 NCBP2 NCDN NCK1 NCK2 NCKAP1 NCLN NCOA2 NCOA5 NCOR2 NCSTN NDRG1 NDST1 NDUFS2 NECAP2 NEK11 NEK6 NELFB NELFCD NEO1 NFATC3 NFE2L1 NFIC NFIX NFKB1 NFX1 NGRN NHEJ1 NHERF1 NHP2 NIBAN2 NIF3L1 NIPAL3 NIPSNAP1 NKIRAS2 NLE1 NLRX1 NMT1 NOB1 NOC2L NOL10 NOL6 NOMO1 NOMO2 NONO NOS3 NOTCH1 NPLOC4 NPRL3 NR1H2 NR1H4 NRAS NRBP1 NRP1 NRSN2 NSD1 NSF NSFL1C NSUN3 NSUN4 NTAN1 NUBP1 NUCB1 NUCLEOLIN NUDCD3 NUDT16 NUMA1 NUP133 NUP214 NUP62 NUP93 OAZ2 OGDH OGFOD3 OPA1 OPA3 OPTN ORAI2 ORMDL3 OS9 OSBP OSBPL10 OSMR OTUB1 OTUD5 OXSR1 P3H2 P4HA1 P4HA2 P4HB PAF1 PAICS PAIP2 PAK2 PAK4 PAM PANK4 PANX1 PAPSS2 PARD3 PARN PARP1 PARP9 PARS2 PARVA PATZ1 PBXIP1 PCDHGA4 PCDHGC3 PCIF1 PCNP PCNX3 PCTP PCYOX1 PCYT1A PDAP1 PDCD11 PDCL3 PDIA3 PDIA4 PDIA5 PDIA6 PDK1 PDK2 PDK3 PDXDC1 PEA15 PEF1 PELO PEPD PES1 PEX10 PEX11B PEX13 PEX14 PEX19 PEX26 PEX5 PFAS PFDN1 PFKFB3 PFKFB4 PFKL PFKP PGAM1 PGAP3 PGGT1B PGK1 PGM1 PGRMC1 PHAF1 PHAX PHC2 PHKA2 PHLDB2 PI4KA PI4KB PIAS3 PIAS4 PIEZO1 PIGB PIGG PIGO PIGS PIGT PIGU PIGX PIK3CB PIK3R4 PIN1 PINK1 PIP4K2B PIP4K2C PIP5K1C PITPNA PITRM1 PJA2 PKD2 PKM PKN1 PLAA PLCB1 PLD3 PLEKHA2 PLEKHM1 PLEKHM2 PLEKHM3 PLIN2 PLIN3 PLOD1 PLOD2 PLOD3 PLPBP PLXNA1 PLXNB2 PLXND1 PML PNMA1 PNMA2 PNPLA6 POFUT1 POFUT4 POGLUT1 POLD2 POLDIP2 POLDIP3 POLE3 POLG POLR1A POLR2A POLR2C POLR2D POLR2E POLR3A POLR3H POM121 POM121C POMGNT1 POP1 POP4 POU3F3 PPCS PPIL2 PPM1F PPM1G PPME1 PPP1CA PPP1R11 PPP1R21 PPP1R7 PPP1R8 PPP2CB PPP2R1A PPP2R2A PPP2R3A PPP2R5D PPP4R3B PPP5C PPP6R1 PRCC PRDM4 PREB PREP PREPL PRKACA PRKCSH PRKCZ PRKD2 PRKDC PRMT2 PRMT2IP PROS1 PRPF19 PRPF4 PRPF40A PRPF6 PRPF8 PRPS1 PRR12 PRRC1 PRRC2A PRRC2B PRRG4 PRUNE1 PSD4 PSKH1 PSMB2 PSMB7 PSMC1 PSMC3 PSMC4 PSMD1 PSMD10 PSMD11 PSMD2 PSMD3 PSMD8 PSME3 PSMF1 PTBP1 PTDSS1 PTK2 PTPN14 PTPN18 PTPN9 PTPRA PTPRF PTTG1IP PUDP PUF60 PUM1 PWP1 QDPR QSOX1 QSOX2 QTRT2 R3HCC1 RAB10 RAB11A RAB11B RAB11FIP3 RAB11FIP5 RAB1A RAB1B RAB21 RAB2A RAB35 RAB36 RAB3D RAB3GAP1 RAB40C RAB43 RAB5B RAB5C RAB6A RAB7A RAB8A RABIF RABL3 RAD21 RAD23A RAD23B RAI1 RALB RALBP1 RANBP3 RAPGEF1 RASA3 RAVER1 RBBP4 RBBP5 RBBP7 RBBP9 RBFOX2 RBM8A RCC1L RCC2 REEP5 RELA RER1 RERE RETREG2 RETREG3 RETSAT REXO4 RFC1 RFFL RFWD3 RFX1 RFXANK RGL1 RGP1 RHBDD1 RHOBTB2 RHPN2 RIC8A RIGI RIN2 RIPK1 RIPOR1 RITA1 RMDN1 RMDN3 RMP64 RNF10 RNF11 RNF114 RNF121 RNF130 RNF135 RNF139 RNF145 RNF167 RNF185 RNF187 RNF19B RNF20 RNF216 RNF26 RNF4 RNF40 RNF41 RNF44 RNF5 RNF7 RNH1 RNPEP RPA1 RPAP1 RPE RPL7L1 RPN1 RPN2 RPRD2 RPTOR RRAGA RRBP1 RRM1 RSPRY1 RSRC1 RSU1 RTCB RTF1 RTF2 RTL10 RTL6 RTN3 RTN4 RUFY1 RUNDC1 RUSF1 RUVBL1 RXRA RYK SAE1 SALL1 SAMD4B SAMM50 SAP130 SAP30L SAR1A SARAF SARM1 SARS1 SART3 SASH1 SCAF1 SCAMP2 SCAMP3 SCAMP4 SCARB2 SCFD2 SCMH1 SCP2 SCYL1 SDC3 SDF4 SDHC SEC14L1 SEC14L6 SEC16A SEC22A SEC22B SEC23B SEC24C SEC31A SEC61A1 SEC62 SEL1L3 SELENOF SELENON SELENOT SEMA4F SEMA5B SENP2 SEPHS1 SEPTIN2 SEPTIN9 SERBP1 SERINC3 SERP1 SERTAD2 SESN2 SETD1A SETD7 SF3A1 SF3A3 SF3B2 SF3B3 SFT2D2 SFXN1 SFXN3 SGCB SGPL1 SGPP2 SGSH SGTA SH3BP5L SH3GL1 SH3GLB1 SHANK2 SHC1 SHISA5 SHKBP1 SHMT1 SHOC2 SIAH2 SIDT2 SIGMAR1 SIK2 SIN3A SIPA1L3 SIRPA SIRT2 SIRT3 SIX5 SLC10A3 SLC12A4 SLC12A7 SLC16A1 SLC16A3 SLC16A4 SLC1A1 SLC25A13 SLC25A17 SLC25A23 SLC2A1 SLC30A1 SLC33A1 SLC35A2 SLC35A4 SLC35A5 SLC35B1 SLC35B2 SLC35C1 SLC35D1 SLC35E1 SLC35H1 SLC37A4 SLC38A10 SLC38A12 SLC39A11 SLC39A7 SLC41A1 SLC41A3 SLC44A2 SLC49A4 SLC4A1AP SLC4A2 SLC67A2 SLC71A1 SLC9A8 SLC9D1 SLU7 SMARCA2 SMARCA4 SMARCAL1 SMARCB1 SMARCC2 SMARCD1 SMARCD2 SMC1A SMG5 SMG6 SMG7 SMG8 SMPD1 SMPD4 SMU1 SMYD2 SMYD5 SNAP29 SNAP47 SNAPIN SND1 SNN SNRNP200 SNRNP27 SNRPD3 SNUPN SNX1 SNX11 SNX12 SNX17 SNX29 SNX4 SNX7 SP2 SP3 SPATA2 SPATS2L SPG21 SPHK2 SPIDR SPINT2 SPNS2 SPPL3 SPRYD3 SPTAN1 SPTBN1 SQSTM1 SRC SRP68 SRP72 SRPRA SRRD SRSF8 SRSF9 SSB SSR1 SSRP1 ST13 ST3GAL2 STAG1 STAMBP STARD8 STAT3 STAT5B STAT6 STAU1 STAU2 STBD1 STEEP1 STIM1 STIP1 STK10 STK11IP STK16 STK24 STK25 STK35 STK40 STOM STOML2 STPG1 STRN4 STS STT3A STUB1 STX5 SUFU SUMF2 SUMO1 SUMO3 SUN2 SUPT5H SUPT6H SURF4 SURF6 SUSD6 SUV39H1 SYAP1 SYMPK SYNGR2 SYNRG SYVN1 SZRD1 TAB1 TADA2B TAF5L TAF6 TAGLN2 TAOK2 TARS2 TBC1D10B TBC1D13 TBC1D16 TBC1D20 TBC1D22A TBC1D22B TBC1D23 TBC1D25 TBC1D9B TBCCD1 TBL1X TBL1XR1 TCEAL8 TCF12 TCF25 TCN2 TCTA TCTN1 TCTN2 TCTN3 TDRD7 TECPR2 TERF1 TERF2 TEX2 TEX261 TFB2M TFDP2 TFE3 TFG TFIP11 TGFBRAP1 TGOLN2 TGS1 THEM6 THOC5 THRAP3 TICAM1 TIGD6 TIMM22 TIMMDC1 TIPE1 TK2 TKFC TLCD3A TLN1 TLN2 TM2D2 TM4SF18 TM9SF1 TM9SF2 TM9SF4 TMBIM1 TMBIM6 TMCC1 TMCO1 TMED1 TMED9 TMEM102 TMEM109 TMEM127 TMEM131 TMEM140 TMEM14A TMEM167B TMEM176B TMEM184B TMEM185A TMEM185B TMEM214 TMEM222 TMEM248 TMEM250 TMEM254 TMEM37 TMEM39A TMEM41A TMEM50A TMEM59 TMEM63B TMEM69 TMEM9 TMEM94 TMTC2 TMUB2 TNFAIP1 TNFRSF1A TNIP1 TNK1 TNPO2 TNPO3 TNS1 TNS3 TOB2 TOE1 TOLLIP TOM1L2 TOMM20 TOMM34 TOMM40L TOMM70 TOPBP1 TOR1A TOR1AIP1 TOR1B TOR4A TP53 TPD52L2 TPI1 TPM3 TPRG1L TRA2B TRABD2B TRADD TRAF3IP2 TRAF7 TRAP1 TRAPPC3 TRAPPC9 TRIM14 TRIM26 TRIM28 TRIM35 TRIM8 TRIOBP TRIP12 TRIP4 TRIQK TRPC4AP TRRAP TSEN34 TSN TSPAN17 TSPAN18 TSPAN3 TSPAN31 TSPAN4 TSPAN9 TSR1 TSR2 TSR3 TTC23 TTC27 TTC38 TTI1 TTI2 TTLL11 TTLL12 TUBA1B TUBA1C TUBGCP2 TUBGCP3 TWNK TXLNA TXNDC11 TXNDC12 TXNDC15 TXNRD3 U2AF2 UBA1 UBA5 UBAC2 UBAP1 UBAP2 UBAP2L UBC UBE2E3 UBE2H UBE2L3 UBE2Q1 UBE2R2 UBE2V2 UBE2Z UBE3B UBE4B UBFD1 UBIAD1 UBL4A UBL7 UBN1 UBQLN2 UBQLN4 UBR4 UBTF UBXN4 UBXN6 UFSP2 UGGT1 UGP2 UMPS UNC13B UNC45A UNC5B UNG UPF1 URB1 URM1 UROD USF3 USP10 USP22 USP30 USP5 UTP25 UXS1 VAC14 VAMP3 VAPB VARS1 VAT1 VAV2 VCF1 VCP VDAC1 VIRMA VLDLR VMA22 VPS11 VPS13B VPS18 VPS25 VPS26B VPS26C VPS35 VPS35L VPS37C VPS39 VPS4B VPS51 VPS52 VPS53 VRK3 WASF2 WASHC5 WBP11 WBP1L WBP2 WDFY3 WDR1 WDR33 WDR45B WDR46 WDR5 WDR53 WDR55 WDR5B WDTC1 WFS1 WIPF2 WIZ WSB2 WWC1 WWC3 WWOX WWP1 WWP2 WWTR1 XPNPEP1 XPO6 XPO7 XPR1 XRCC4 XRCC5 XRCC6 XXYLT1 XYLT2 YARS1 YBX1 YEATS2 YIPF1 YIPF2 YIPF3 YIPF6 YKT6 YME1L1 YPEL2 YTHDF2 YTHDF3 YWHAB YWHAE YWHAG YWHAH YWHAQ YWHAZ YY1AP1 ZBED1 ZBTB22 ZBTB38 ZBTB4 ZBTB45 ZBTB7A ZBTB7B ZBTB9 ZC3H4 ZC3H7B ZDHHC24 ZDHHC5 ZDHHC9 ZER1 ZFAND3 ZFAT ZFP64 ZFPL1 ZFYVE9 ZHX2 ZMAT2 ZMIZ1 ZMPSTE24 ZMYM3 ZNF142 ZNF148 ZNF16 ZNF174 ZNF263 ZNF282 ZNF317 ZNF319 ZNF324 ZNF324B ZNF384 ZNF407 ZNF408 ZNF446 ZNF526 ZNF574 ZNF576 ZNF592 ZNF646 ZNF654 ZNF668 ZNF687 ZNF689 ZNF696 ZNF740 ZNF764 ZNF777 ZNFX1 ZPR1 ZSWIM4 ZXDC ZZEF1

Column: DataSheet4.xlsx-Sheet1-m7G_genes
Genes (29): AGO2 CYFIP1 DCP2 DCPS EIF3D EIF4A1 EIF4E EIF4E1B EIF4E2 EIF4E3 EIF4G3 GEMIN5 IFIT5 LARP1 LSM1 METTL1 NCBP1 NCBP2 NCBP2L NCBP3 NSUN2 NUDT10 NUDT11 NUDT16 NUDT3 NUDT4 NUDT4B SNUPN WDR4
